Source: Rummagene, which extracts columns of genes from supplementary tables. Genes are given as human symbols even where the study used another organism, and not in the table's order.

Genes (67): TLR4, LILRB2, TNFRSF10C, PTAFR, CTSG, TLR8, ALPL, ATG7, MAPK3, CSF3R, HMGB1, AKT1, SELPLG, PDE4B, HPSE, IRAK4, CXCR2, CYP4F3, ELANE, FPR2, IL6, CPPED1, SIGLEC5, CRISPLD2, CXCL8, G0S2, DYSF, AKT2, CD93, SLC25A37, RIPK1, DNASE1, CSF3, IL1B, PADI4, MPO, MGAM, MMP9, CYBB, FPR1, ITGB2, ENTPD4, FCAR, CLEC6A, TECPR2, SIGLEC14, KCNJ15, F3, CREB5, TNF, BST1, SLC22A4, RIPK3, ITGAM, SELP, S100A12, TLR2, MAPK1, TLR7, CEACAM3, KCNN3, MME, CXCR1, FCGR3B, PIK3CA, MTOR, IL17A
Column: 12891_2024_8231_MOESM6_ESM.xlsx-Sheet1-Table_S2_69_NET-related_genes

Genes (66): CSF3, TLR7, G0S2, MAPK3, CTSG, ITGB2, DYSF, IL6, KCNJ15, CXCL8, H2BC4, AKT1, PDE4B, BST1, PTAFR, AKT2, CSF3R, CPPED1, IRAK4, SIGLEC14, SELP, MPO, CRISPLD2, KCNN3, CYBB, RIPK1, HMGB1, FPR2, ALPL, MGAM, ATG7, CLEC6A, MAPK1, TNF, FCAR, TNFRSF10C, PADI4, CYP4F3, LILRB2, ITGAM, CXCR2, F3, SLC22A4, RIPK3, MME, MTOR, TLR2, CXCR1, IL1B, IL17A, ELANE, CREB5, FCGR3B, MMP9, CD93, CEACAM3, FPR1, SELPLG, TLR8, ENTPD4, HPSE, S100A12, PIK3CA, TLR4, SLC25A37, TECPR2
Column: 12891_2024_8231_MOESM6_ESM.xlsx-Sheet1-Unnamed_2

Genes (767): HSPA6, RAB38, SIRPA, GZMH, PDIA4, CCDC88A, C5orf15, CD36, COL23A1, CSF3R, SOX5, ACADM, EGR3, CTSD, CCR9, CLEC4A, CCR7, CD2, COX7A2L, CSTA, LGALS1, FGF7, CD84, ITGA4, CD63, RYR1, AIF1, STAP1, CNR1, MAN1B1, UBASH3A, NTRK1, ATP6V1A, CCL3L1, ASB2, CD7, CASQ1, CD83, ABCB1, NPL, GSTA4, IL4R, FCRLA, ADRM1, GZMM, PNOC, PARVG, FCN1, SETD7, CAPZA1, PDGFRL, STX4, IL23A, TOGARAM2, PKD2L2, EIF1, KRT80, LGMN, SIGLEC8, NEFL, FURIN, GM2A, ADAMTS12, CAMTA1, RTKN2, HSD11B1, DACH1, GRIN1, GZMA, CCL14, BCL11B, IFI16, CLCN5, PDCD6, ITGB4, NCF1, ARHGAP25, KRT23, PTGES2, ABTB1, P2RY10, ELMOD3, CDK5R1, IL32, SIT1, DUSP14, FCGR2A, L1CAM, NRP1, GPR183, NCR2, TREML1, CDA, CEACAM3, AKR7A3, ITGAM, TREM1, KIR3DL1, ATIC, FCGR2C, CLEC10A, NUF2, CHST12, NR4A3, HUNK, MNDA, MMD, KLRC1, UPP1, LIPA, TIPIN, P2RX5, RNASE3, PLEK, TIGIT, ULBP1, SLC18A2, NOTCH3, EXO1, GIPR, ABCD1, BTN2A2, CTSZ, ADGRE3, CXCL1, ARL1, SLC15A3, KLHL21, CYP27A1, COL4A1, GPR137B, FGF2, CTSS, SPCS3, LMNB1, SIRPG, GPSM3, CD86, EMP3, SELP, BST2, CD27, ADAMTS3, DDX17, DAB2, FCGR3A, AMT, CNPY3, AIM2, KIR3DL2, GFPT2, CBX6, MC5R, FCGR2B, ST3GAL6, HSPA4, CXCR2, THBD, CD101, HLA-DQA2, VNN2, SEC14L1, GUSB, NIBAN3, EVI5, ADA2, CD22, LST1, MPL, CAPG, CARD8, BZW2, DYRK2, ADAM28, ITGB1, GEMIN6, BACH2, SIGLEC7, KIRREL3, IL17RC, DUSP6, KDM4C, PORCN, CCL4, MOCOS, IL5RA, KIR2DL1, CSF1R, LCORL, IL26, GPX1, CCL18, LTK, PTGDR2, CETN3, DAZAP2, DPYD, CCNB1, PRSS23, CMKLR1, GREM2, TNFRSF6B, FLT3LG, CHRM3, CDH3, F12, NOS2, NME8, HVCN1, ABAT, CD3E, HLA-DQA1, EZH2, C1QC, FCER1A, SP100, CDC25C, GRB2, CSF2, STEAP4, XRCC6, SELL, MGAM, BTNL8, CD200, C1GALT1C1, GPR27, IL17A, IGFBP5, CSRP2, MRC1, ATP5F1B, GABARAP, NAA16, GNLY, CEBPA, KLF5, MFAP3L, DPP4, ITGA9, CLTB, ZEB2, DAPK1, SIGLEC6, GSS, HIGD1A, TNFSF14, TRAF3IP2, EMP1, GATA2, ALDH9A1, B3GALNT1, IL17RA, ICAM2, CFL1, DAXX, CD207, MAK, CRYBB1, HOXA1, BLK, BMI1, GPR65, SERTAD2, DBNL, CCL5, CXCR4, WNT5B, PTGS1, CLEC5A, KLHL7, ALDH1A2, CR2, LAMP3, MINPP1, GPT2, RPS9, FCRL6, WIPF1, CD48, ADAM12, TMED2, ALOX15, LILRB5, TACSTD2, MMP25, NDUFB9, HNMT, MS4A2, FST, DOC2B, KIR2DS1, RGS1, PSAT1, HK3, MBP, SH3KBP1, CCL20, RALB, AQP3, ELMO2, TYRO3, APOBEC3A, ANXA5, AKT3, CCL3L3, HAPLN3, SLA, PSAP, APOL3, EXOC6, CDC7, FCAR, ERBB3, FUT5, SPP1, CASP3, CD300E, TNFRSF17, B3GAT1, SIGLEC9, HAL, RAE1, CD8A, IGSF6, EIF3M, ITGAL, FUT4, ABHD3, FN1, KIR2DS5, LRRC42, HIVEP2, IARS1, MSRB1, CD33, MICAL3, P2RY14, DRC2, CCR2, ZCRB1, SNURF, SDCBP, CTBS, GLUD1, FPR1, RBMS3, CRTC2, IRF1, KIF11, AQP9, KRT86, PDCD1, CLEC17A, IGF1, CDC5L, RNASE2, C2CD4B, IL2RB, GBP3, TNIP2, CCR5, HDAC9, LONRF3, IL17F, SH2D6, CD53, SAV1, IL17RE, CCNA1, TNFRSF10C, CSE1L, C3AR1, ENC1, IL1RN, LSP1, CD1D, FOSL1, SMCO4, AHCYL2, PKM, ATP5MG, FCRL3, CSF2RA, CD160, HS3ST1, CSF1, NFKBIA, GLIPR1, UBA52, GNAI1, MMP12, FRAT2, CLEC9A, CD6, RPL37A, HEY1, CSNK2A2, VNN1, ILDR1, C5AR2, LCK, LDB3, ITGA2B, CFLAR, ICAM3, FFAR2, HLA-DPB1, CD3G, TXNIP, PNPLA6, FOSB, IVNS1ABP, BCL6, LRRC32, CDHR1, IL10RB, PRDX1, MAGED1, CMA1, FERMT3, BTN3A2, ITK, PDPN, SORL1, CD96, CREB3L4, DNAJC12, LILRA5, SIGLEC10, COL4A4, ASGR1, LIME1, FES, SLC7A7, RETNLB, CPM, TMPRSS3, SLAMF9, PTGER2, OGT, CTPS1, ARHGAP15, TLR9, CNR2, SLC25A37, ITIH2, KIR2DS2, HDC, KLRF1, ARHGAP10, CD151, LTC4S, PSMC4, RGS16, ACTR3, CDH2, NCOA4, IDH3A, CD37, MDH1, CD302, SELE, DAPK2, HRH1, HLA-E, ADGRE1, SAMSN1, FCRL5, AHNAK, CRTC3, TEX264, EIF4A1, ALDH3A2, RDX, CD68, DAB1, NKG7, PTGS2, CTSG, IFT80, DUSP2, CD79B, ATP6V1B2, PDE6C, YBX2, FABP1, SYNM, CNPY4, MICB, CFP, AKNA, HDGFL2, TNFAIP2, CYLD, FYN, RRAGD, FASLG, ACP5, KIR2DS4, DLC1, TRAT1, F13A1, PROK2, RNF128, ALCAM, PIK3IP1, C2CD4A, CD109, CLEC7A, HLA-DOB, AXL, CDK5, CLEC4C, GNG7, IKZF1, DARS1, BBS12, SIK1, KIR2DL2, CD180, ACTG1, IL3RA, UPK3A, CD38, DCAF12, KIR2DL3, TSLP, GAB3, RNF125, ASGR2, PELO, FRMD4A, C1orf162, TREML4, MLST8, HAVCR1, HS2ST1, DEPDC5, MS4A6A, FZD2, TFEC, RARA, HLA-DPA1, CAVIN2, SMAD4, CLEC1A, CYBB, SIGLEC5, TAL1, HSPB6, OSBPL1A, CEACAM8, TMBIM6, C1orf54, TIMM13, F11R, VCAM1, CD40, DOCK9, S100A12, IRAG2, S100A8, ATP5F1A, NCAM1, RUBCN, AHSA1, ANKRD22, PTRH2, CD4, CD70, C1QB, SKAP1, ZAP70, SPIB, RRP12, SFXN3, CLIC2, PLA2G4A, RHOA, RAB1A, CFHR3, FCRL4, PGGHG, LAMP2, CPA3, KNTC1, PDCD1LG2, CCL26, STAT5A, DHFR, BST1, TRIB2, GATM, MARCKSL1, DDX55, ENG, FCRL1, SLC6A4, BCL2L1, STAT5B, CCL13, RAB27B, METRNL, IGF2, LAMC1, UBD, CRTAM, BIRC3, FADD, FKBP4, NRP2, ATP10D, GDE1, GLS2, CD19, CD300LB, RNF141, ZCCHC2, PRC1, TRAF1, OFD1, GPR25, CD300LF, TNFRSF11A, KANK2, ACTN4, ENPP1, CCNA2, CCL21, AMPD2, CXCR1, IL17C, SCG2, TBX21, PHRF1, PDE4B, INKA2, FBXO30, RPS24, GPRC5C, CD72, IL18BP, SIGLEC14, COL5A3, FUCA1, CALD1, CDKN3, CASP5, IL34, METTL21A, ETS1, UQCRB, DYNLL1, PQBP1, ST8SIA4, ANK1, TLR8, ACAP1, DAPP1, MICA, TNFRSF1A, CREB5, CA2, PTGIR, RPS7, CD3D, HLA-DMB, GMPR, MAPK7, RETREG1, PHLDA1, CYP27B1, RUNX2, SRA1, AICDA, MARCO, BRIP1, TREM2, GASK1B, TRADD, ATM, CCT6B, FCGR3B, NFATC2IP, ABCA1, MYL6B, TOX4, IL21R, CLIC3, NCR1, S100A9, FPR2, FCER1G, CSTB, CD14, FABP5, S100A4, RCSD1, PILRA, FCGR1A, FZR1, STAB1, FOXP3, CCL23, ENTPD5, CD59, CD55, SIGLEC1, PLAU, FCRL2, IFITM2, MYC, GATA3, DGKH, CREB1, TAGAP, CENPF, USP9Y, MMP15, FGF18, CD47, MPZL1, DLEU7, GPR18, BIRC5, ADAM8, LAIR2, TCL1A, IL12A, XPO6, REPS1, FSTL1, ESCO2, STAC, SLC35B3, MS4A1, LRP1, CYTH1, HTR2B, GZMK, NOL11, THUMPD2, KLRG1, CD52, NUCB2, AHCYL1, CCL1, FTL, TPK1, ADCY9, B3GALT2, RAET1E, VIM, BCL2, EXOSC9, BASP1, DLL4, ISM2, CYRIA, ITGB2, HELLS, CXCR6, CD69, INPP5F, CD209, CHST15
Column: 12891_2024_8231_MOESM9_ESM.csv--Table_S5_782_differentially_expressed_hypervariable_genes_between_the_two_NET_score_groups_from_the_GSE162454_dataset

Paper: PMC11956448
